Paper: PMC7426843
Source: Rummagene, which extracts columns of genes from supplementary tables. Genes are given as human symbols even where the study used another organism, and not in the table's order.

Column: 41419_2020_2833_MOESM7_ESM.docx-0-Unnamed_0
Caption: and qRT-PCR analysis. The primers used in this study are listed in Supplemental Table **S1**  Supplemental Table S1
Genes (7): MYC, KRAS, CD44, YTHDF2, IGF2, YTHDF1, GLI1
